Gene lists read by software from the paper's tables and supplementary files (Rummagene). Names were converted to human gene symbols, whatever the organism studied; row order is not kept.

Genes (29): AKT1, IL2, ICAM1, CAT, LDLR, MAPK8, BAD, SERPINE1, CCL2, PPARG, ERBB3, CD40LG, ERBB2, RXRA, IL1A, VEGFA, CASP3, SREBF1, EGF, NR1I2, IL6, MAPK1, VCAM1, IL1B, APP, HMGCR, FOS, HMOX1, APOB
Column: MI2023-3236911.pdf-4-PPARA

Paper: PMC10287518
